Gene lists read by software from the paper's tables and supplementary files (Rummagene). Names were converted to human gene symbols, whatever the organism studied; row order is not kept.

Genes (13): BARX2, BNIPL, C2CD4B, CTU2, DCP1B, GAPDH, GDPD5, MAP3K5, PDCD11, RPL27A, SCARA3, SRGAP1, TUBA1C
Column: Table_1.xlsx-Sheet1-Table_S1_list_of_the_primers_for_qRT_PCR
Caption: using the GAPDH expression analysis. All the primers for the qPCR are shown in **Supplementary Table S1**  Primer list of RT-qPCR  Click here for additional data file

Genes (8): CCDC88C, COCH, NPAS3, NUDT2, PDIA3, STRN3, TCL1B, UBE4B
Column: fgene-10-00036.nxml--Symbol
Caption: be shared by two modules and were named “real” hub genes (Figure 5C and **Table 2**)  List of the overlapping hub genes in the turquoise module from the DEGs and NSGGBNIPLTUBA1CC2CD4BDCP1BMAP3K5PDCD11SRGAP1GDPD5BARX2SCARA3CTU2RPL27A

Genes (12): BARX2, BNIPL, C2CD4B, CTU2, DCP1B, GDPD5, MAP3K5, PDCD11, RPL27A, SCARA3, SRGAP1, TUBA1C
Column: fgene-10-00036.nxml--Gene

Paper: PMC6371051
